Paper: PMC6617759
Source: Rummagene, which extracts columns of genes from supplementary tables. Genes are given as human symbols even where the study used another organism, and not in the table's order.

Column: JCP-234-17280.nxml--SNX_gene
Caption: validated siRNA duplex oligomers were purchased and used for the knockdown experiments: GUUGCAAGCUGAGAUGAAU (siSNX9 #**1**)  List of human SNX genes and siRNA duplex oligomers used for siRNA screeningSNX1SNX2SNX3SNX4SNX5SNX6SNX7SNX8SNX9SNX10SNX11SNX12SNX13SNX14SNX15SNX16SNX17SNX18SNX19SNX20SNX21SNX22SNX23SNX24SNX25SNX26SNX27SNX28SNX29SNX30SNX31SNX32SNX33
Genes (33): ARHGAP33 KIF16B NOXO1 SNX1 SNX10 SNX11 SNX12 SNX13 SNX14 SNX15 SNX16 SNX17 SNX18 SNX19 SNX2 SNX20 SNX21 SNX22 SNX24 SNX25 SNX27 SNX29 SNX3 SNX30 SNX31 SNX32 SNX33 SNX4 SNX5 SNX6 SNX7 SNX8 SNX9
